Source: Rummagene, which extracts columns of genes from supplementary tables. Genes are given as human symbols even where the study used another organism, and not in the table's order.

Genes (15): THBS2, CLEC3B, MMP10, COL11A1, NCAM1, PECAM1, TNC, ITGA2, TIMP1, LAMA1, ITGB3, THBS1, ITGA3, ITGB4, MMP3
Column: v1.xml-Table_1-Symbol

Paper: PMC3584344
